Paper: PMC12405081
Gene lists read by software from the paper's tables and supplementary files (Rummagene). Names were converted to human gene symbols, whatever the organism studied; row order is not kept.

Column: 13280_2025_2180_MOESM1_ESM.pdf-1-Focus_Groups
Genes (9): ATP5PF, F10, F11, F2, F3, F5, F7, F8, F9
